Source: Rummagene, which extracts columns of genes from supplementary tables. Genes are given as human symbols even where the study used another organism, and not in the table's order.

Genes (9): WNT3A TGFBI SRSF4 KLK9 FIBP GAPDH FGF18 NEDD9 SOX12
Column: fonc-10-543591.nxml--Genes
Caption: primers were designed and synthesized by GeenPharma, China. The primer sequences were shown in **Table 2**  The sequence of primers used for real-time qPCR analysismiR-21miR-133amiR-148a-3pmiR-25-5pmiR-155U6NEDD9KLK9WNT3AFGF18SRSF4FIBPSOX12TGFBIGAPDH

Paper: PMC7738623
